Paper: PMC9810987
Gene lists read by software from the paper's tables and supplementary files (Rummagene). Names were converted to human gene symbols, whatever the organism studied; row order is not kept.

Column: fchem-10-1036082.nxml--No_1
Caption: and Thailand. The detailed information of geographical origins and extraction methods are shown in **Table 1**  Geographical origins and extraction methods of 30 batches of AEO samplesS16S17S18S19S20S21S22S23S24S25S26S27S28S29S30
Genes (14): RPS16, RPS18, RPS21, FAU, RPS27, RPS26, RPS29, RPS19, RPS23, RPS20, RPS28, RPS24, RPS25, RPS17
